Paper: PMC12682201
Source: Rummagene, which extracts columns of genes from supplementary tables. Genes are given as human symbols even where the study used another organism, and not in the table's order.

Column: bmjdrc-13-6-s001.docx-0-Nearest_gene
Genes (12): ADCY5, CCND2, CDKAL1, CDKN2B, CMIP, ESR1, GCKR, MAP3K15, MTNR1B, NEDD1, PCSK1, TCF7L2
